Paper: PMC7073263
Gene lists read by software from the paper's tables and supplementary files (Rummagene). Names were converted to human gene symbols, whatever the organism studied; row order is not kept.

Column: ijmcm-8-067.nxml--Unnamed_0
Caption: found with the confidence score >0.9 and two with score >0.99 (Fig. 5B and **Table 6**)  Predicted functional partners of SPTLC1 by STRING databaseSPTLC1SPTLC3SPTSSASPTSSBKDSRORMDL3ZDHHC9GOLGA7AGXT
Genes (9): AGXT, GOLGA7, KDSR, ORMDL3, SPTLC1, SPTLC3, SPTSSA, SPTSSB, ZDHHC9
